Paper: PMC11244455
Source: Rummagene, which extracts columns of genes from supplementary tables. Genes are given as human symbols even where the study used another organism, and not in the table's order.

Column: plants-13-01795.nxml-Table_4-Gene
Genes (7): COL1A1, DCT, GAPDH, HMOX1, IL6, MITF, TYR
